Gene lists read by software from the paper's tables and supplementary files (Rummagene). Names were converted to human gene symbols, whatever the organism studied; row order is not kept.

Genes (6): ACAN COMP GAPDH MMP13 MT-CO2 TCEAL1
Column: 41420_2025_2754_MOESM3_ESM.docx-0-Target_Human

Paper: PMC12540828
